Paper: PMC9162473
Source: Rummagene, which extracts columns of genes from supplementary tables. Genes are given as human symbols even where the study used another organism, and not in the table's order.

Column: v1.xml-Table_1-Abbreviation
Genes (6): SMN1 NPY NOS1 TH TFF2 UCHL1
